Paper: PMC3402681
Gene lists read by software from the paper's tables and supplementary files (Rummagene). Names were converted to human gene symbols, whatever the organism studied; row order is not kept.

Column: jcmm0016-2271.nxml--Acronym
Caption: Sharpin (also known as cpdm, sipl1; see **Table 1**)  Acronyms of factors involved in signalling pathways and their synonymsTNFAIP3, TNFIP3TNFSF13B, BlysBIRC2BIRC3RELRBCK1, HOIL1LRNF31NFKBIANFKBIBNFKBIECHUKIKBKBIREB2IKBKG, IKKγMAP3K14p100/p52p105/p50p65RIPK1BTRCcpdm, SIPL1RELBMAP3K7IP2MAP3K7IP3MAP3K7TNFαTNFRSF1ATNFSF12UBE2NUBE2D2
Genes (19): NFKB2, RNF31, TRAF6, IKBKG, TNFSF13B, TRADD, NFKB1, TNF, RELA, PTEN, SHARPIN, TNFSF12, IREB2, TNFRSF1A, TNFAIP3, BCL3, BIRC2, RBCK1, SHANK1

Column: jcmm0016-2271.nxml--Synonyms
Genes (21): TAB3, RELB, BIRC2, MAP3K7, UBE2D2, BTRC, IREB2, MAP3K14, NFKBIE, IKBKB, CHUK, NFKBIA, BIRC3, RNF31, NFKBIB, TAB2, TNFRSF1A, TNFSF12, UBE2N, RIPK1, REL
